Paper: PMC5627515
Gene lists read by software from the paper's tables and supplementary files (Rummagene). Names were converted to human gene symbols, whatever the organism studied; row order is not kept.

Column: v1.xml-Table_2-Gene_symbol
Genes (6): CFD, IGL, CST3, RBP4, IGK, B2M

Column: v1.xml-Table_6-enzymes
Genes (41): AHCYL1, IMPA1, FMO3, ALDH1A3, HPRT1, GDE1, ARG2, ALLC, BHMT2, AKR1B10, FMO2, TST, IMPA2, UMPS, AHCY, ALDH3B1, PNP, FMO4, ALDH3B2, NT5C1B, BPNT2, NT5C, NT5M, AGMAT, NT5C2, FMO5, ALDH3A2, NT5C1A, SRM, SMOX, GDA, TYMP, PON2, UPP1, PON1, ADA, UPP2, ADA2, NT5C3A, ALDH1B1, UPRT

Column: v1.xml-Table_8-Convertase
Genes (7): PCSK2, PCSK1, ECE1, PCSK5, PCSK7, CASP1, ADAM17

Column: v1.xml-Table_8-Convertase_gene
Genes (7): ECE1, PCSK1, ADAM17, CORIN, PCSK2, FURIN, CASP1

Column: v1.xml-Table_9-Gene_symbol
Genes (28): NT5C, FURIN, QPRT, CFD, AKR1B1, AKR1B10, RBP4, BHMT2, ALDH9A1, PON1, CASP8, AHCYL1, NT5E, ALDH3B1, MPST, PON3, ECE1, IGK, AOX1, PNP, CDC42, XDH, B2M, IGL, AHCY, DDC, HPRT1, CST3

Column: v1.xml-Table_10-Disease
Genes (72): ADA2, PAOX, IGL, NT5C, UMPS, PCSK5, NT5C1A, CCK, ALDH3B1, FMO4, FMO2, B2M, MDM2, GLYAT, NUMB, ARG1, SMS, AOX1, DDC, FGF2, HAMP, ALLC, MAX, RBP4, ALDH7A1, PON2, ADA, AKR1B10, CASP1, NPPA, NT5C2, PCSK7, IL18, FMO3, AKR1B1, PCSK2, PUDP, PCSK1, DPYD, ADAM17, NPY, NT5C3A, AHCY, ALDH1A3, DHODH, ALDH9A1, ALDH1B1, CST3, PON1, GHRL, HCRT, CALCA, NT5M, RHOA, PON3, TYMP, GDE1, CFD, SMOX, TST, GAMT, ECE1, IGK, AHCYL1, HPRT1, CALCB, NT5E, GUCA2A, ADIPOQ, CDC42, ALDH2, BHMT2

Column: v1.xml-Table_11-Genotype
Genes (20): ALDH3B1, FMO3, ALDH1A3, AGMAT, PON2, SMOX, GDA, FMO4, DPYD, GLYAT, NT5C, GATM, GAMT, PON1, PAOX, AHCY, ALDH3A2, ALDH9A1, ALDH2, BPNT2

Column: v1.xml-Table_12-Gene_symbol
Genes (16): UPRT, NT5E, ALDH3B1, ALDH1A3, CST3, GATM, XDH, IL1B, NT5C3A, FMO3, GDA, FMO1, ALDH9A1, UPP1, ARG2, LEP

Column: v1.xml-Table_13-Treatment
Genes (33): MDM2, NT5E, NT5C1B, AHCY, SRM, PON2, GDE1, GLYAT, ARG2, IMPA2, HPRT1, ALDH1B1, ALDH7A1, GLA, DPYD, NT5C2, ALDH2, ALDH9A1, TYMP, FMO5, BPNT2, ALDH3A2, FMO4, GAMT, ADA, SMOX, ASMT, AKR1B1, NT5C, CDC42, GDA, ADA2, UPP1
